Gene lists read by software from the paper's tables and supplementary files (Rummagene). Names were converted to human gene symbols, whatever the organism studied; row order is not kept.

Genes (1112): AAK1 AARS1 AASDHPPT ABCC5 ABCD1 ABCF2 ABI1 ABI2 ABR ABRAXAS2 ACBD3 ACBD5 ACIN1 ACTR2 ACTR3 ADGRE5 ADNP ADSL AFDN AFF1 AFTPH AGFG1 AGO2 AGPAT3 AHCTF1 AHCYL2 AHNAK AHNAK2 AIFM1 AIMP1 AIMP2 AKAP10 AKAP11 AKAP12 AKAP13 AKTIP ALDH3A2 ALG2 ALG6 ALMS1 ANKFY1 ANKHD1-EIF4EBP3 ANKLE2 ANKRD27 ANKRD40 ANKRD50 ANKRD52 ANO6 ANXA1 AP2A1 AP2A2 AP2M1 AP3M1 AP3S1 AP4B1 AP4E1 AP4M1 APBB2 APH1A APLP2 APPL1 APPL2 ARAP1 ARAP3 ARFGAP1 ARFGAP2 ARFGAP3 ARFGEF1 ARFGEF2 ARFIP1 ARFIP2 ARHGAP1 ARHGAP10 ARHGAP12 ARHGAP21 ARHGAP29 ARHGAP31 ARHGEF10 ARHGEF28 ARHGEF7 ARMCX4 ARPC3 ASAP1 ASCC2 ASCC3 ASNS ATG2A ATG2B ATG3 ATG9A ATL3 ATP13A1 ATP2B1 ATP6V1A ATP7A ATXN10 ATXN2 BABAM2 BAG3 BAIAP2L1 BASP1 BAZ1B BCAP31 BCAS2 BCAS3 BEGAIN BICD2 BIVM-ERCC5 BLTP1 BLTP3A BLTP3B BLZF1 BMPR2 BNIP1 BOD1L1 BORCS6 BPNT1 BUB1B BUD13 C2CD2 C9orf72 CALCOCO1 CALD1 CAMLG CAMSAP1 CANX CAP1 CAPN1 CAPN7 CARMIL1 CARS1 CASP3 CAST CAV1 CBLB CC2D1A CCDC102A CCDC186 CCDC22 CCDC47 CCDC50 CCDC6 CCP110 CCZ1B CD2AP CD44 CDC16 CDC27 CDC37L1 CDC42BPA CDK5RAP3 CDS2 CEBPZ CEMIP2 CENPE CEP152 CEP170 CEP192 CEP350 CERS2 CHCHD3 CHD4 CHD8 CHMP2B CHMP4B CHMP5 CHMP7 CHP1 CIAPIN1 CISD2 CKAP2 CKAP4 CKAP5 CLCC1 CLINT1 CLIP1 CLIP2 CLN3 CLPTM1 CLSPN CMAS CMTR1 CNDP2 CNNM3 CNOT1 CNOT12 CNOT3 CNOT8 CNST COG1 COG2 COG3 COG4 COMT COPA COPB2 COPE COPZ1 CPEB4 CPT1A CPT1C CRIP1 CRIP2 CRYBG1 CRYBG3 CSDE1 CSK CSNK1A1 CSNK2A1 CSPG4 CSTF2 CTNNA1 CTNNB1 CTNND1 CUL3 CUL4B CUL5 CUX1 CYB5A CYB5B CYBC1 CYP51A1 DAAM1 DAB2 DAGLB DBN1 DBNL DCP1A DDB1 DDHD1 DDR2 DDT DDX20 DDX42 DDX54 DEGS1 DENND4C DENND5B DENND6A DENR DFFA DGCR2 DHCR7 DHRS1 DHX35 DHX36 DHX38 DIAPH3 DICER1 DIDO1 DIP2A DIS3 DLG1 DLG5 DNAJA2 DNAJC1 DNAJC10 DNAJC13 DNM1L DNM2 DNTTIP2 DOCK1 DOCK10 DOCK6 DOCK7 DOK1 DOP1A DPF2 DPYSL2 DRG2 DST DVL3 DYNC1H1 DYNC1I2 DYNC1LI1 DYNC1LI2 DYNLL2 EBAG9 ECE1 EDC3 EFHD2 EGFR EHBP1 EHBP1L1 EHD1 EHD2 EHD4 EIF1 EIF2AK3 EIF2AK4 EIF2B1 EIF2B5 EIF3H EIF3I EIF4E EIF4ENIF1 EIF4G2 EIF4G3 EIF4H ELMO2 ELP1 ELP4 EML4 ENSA EPB41 EPB41L1 EPG5 EPHA2 EPN2 EPS15 EPS15L1 ERAP1 ERBB2 ERBIN ERCC6L ERGIC3 ERLIN1 ERLIN2 ERO1A ESYT1 ESYT2 ETF1 ETFB EXOC3 EXOC4 EXOC7 EXOSC10 FAF2 FAM114A1 FAM114A2 FAM120A FAM50A FBXO45 FHL1 FILIP1L FKBP15 FKBP7 FKBP8 FLOT1 FLOT2 FLVCR1 FMN2 FNDC3A FRYL FUBP3 FURIN FYCO1 G3BP1 G6PD GATAD2A GATAD2B GBF1 GCC1 GCC2 GEMIN4 GEMIN5 GEMIN8 GFPT1 GFPT2 GGA1 GGA2 GGA3 GINM1 GLG1 GLUL GNAI2 GNAI3 GNE GNS GOLGA2 GOLGA3 GOLGA4 GOLGA5 GOLGB1 GOPC GORAB GORASP2 GOSR1 GOSR2 GPAT3 GPAT4 GPATCH1 GPATCH4 GPATCH8 GPRIN1 GPS1 GRAMD1B GRAMD2B GRIPAP1 GSDME GSK3B GSPT1 GSPT2 GTF2F2 GTF2I GTF3C1 GTPBP1 GULP1 GYS1 HACL2 HARS1 HAUS3 HAUS7 HDAC3 HELLS HERC2 HGS HIP1 HIP1R HLA-A HLA-B HLCS HM13 HMGCR HMGCS1 HMMR HOOK1 HPS5 HS1BP3 HSDL2 HSPB7 HTATSF1 HUWE1 IFI16 IFIT1 IFIT3 IFIT5 IFNGR1 IGF2R IK IKBKG INF2 INPP5F IPO7 IRAK4 IST1 ITCH ITGA1 ITGA3 ITGB1 ITM2C ITPRIP ITSN1 JAG2 JAM3 JPT1 JUNB KANK1 KANK2 KATNAL1 KDM3B KIAA0319L KIAA0930 KIAA1191 KIF16B KIRREL1 KLC1 KPNA3 KPNA4 KTN1 LAMB2 LAMTOR1 LAMTOR4 LANCL2 LASP1 LEMD3 LIMCH1 LIN54 LMAN2L LMCD1 LMO7 LMTK2 LNPK LPIN2 LPP LRBA LRCH1 LRCH2 LRCH3 LRP1 LRRC59 LRRC8A LRRFIP1 LRSAM1 LSG1 LYSMD3 LYSMD4 LZIC MACF1 MACO1 MAGED1 MAGED2 MAGI1 MAGT1 MAP1A MAP1S MAP2K2 MAP2K3 MAP4K3 MAP4K5 MAP7D1 MAP7D3 MAPKAP1 MAPRE1 MAST2 MBOAT7 MCAM MCM4 MECP2 MED23 MGA MIA2 MIA3 MICAL2 MICALL2 MINK1 MIOS MLH1 MLLT1 MMS19 MOB1B MOB3A MON2 MOSPD2 MPDZ MPRIP MRC2 MRE11 MRPS12 MSRB3 MTA2 MTDH MTFR1 MTMR3 MTPAP MTR MTRR MTSS2 MXRA8 MYCBP2 MYLK MYO18A MYO19 MYO1D MYO5A MYO6 MYO9B MYPN N4BP1 NAA50 NAGK NANS NAPA NAV1 NBAS NBEAL1 NCKAP1 NCKAP5L NCLN NCOA7 NDUFA10 NEDD1 NEK1 NEK9 NEO1 NES NF1 NFAT5 NFKB1 NGLY1 NHS NIBAN1 NIBAN2 NKRF NNMT NOS1AP NOTCH2 NPM1 NR3C1 NRBF2 NSF NUDT5 NUDT9 NUMB NUMBL NUP107 NUP153 NUP155 NUP188 NUP214 NUP42 NUP50 NUP62 NUP88 NUP93 NUP98 OCRL OS9 OSBPL11 OSBPL3 OSBPL8 OTUD4 OXA1L OXSR1 PACS1 PACSIN2 PAK2 PAK4 PALLD PALS1 PAM16 PAPSS1 PARD3 PARP9 PARVA PATL1 PBXIP1 PCNP PCNX3 PDGFRA PDLIM1 PDLIM4 PDLIM5 PDLIM7 PDXDC1 PDZD8 PEA15 PEAK1 PELO PES1 PEX3 PGD PGRMC2 PHAF1 PHLDB1 PHTF2 PI4KB PICALM PIGU PIH1D1 PIK3C2A PIK3CA PIK3R1 PIKFYVE PIP4K2B PIP4K2C PJA2 PKD2 PKN1 PKN2 PLAA PLD3 PLEKHO2 PLIN3 PLOD2 PLXNA1 PLXNB2 PML PNPLA6 PNPLA8 POLR2B POLR2M POP1 POP4 POR PPA1 PPFIA1 PPFIBP1 PPIL4 PPL PPME1 PPP1R10 PPP1R12A PPP1R12C PPP1R18 PPP1R2 PPP1R21 PPP3CA PPP6R1 PRAG1 PREB PREP PRKAA1 PRKAG1 PRKRA PRPF3 PRPF6 PRPSAP1 PRR12 PRRC1 PRRC2A PRRC2B PRUNE2 PSMC1 PSMC4 PSMC6 PSMD10 PSMD11 PSTPIP2 PTAR1 PTK2 PTPN1 PTPN11 PTPN12 PTPN23 PURA PUS1 PXN PYCR3 R3HCC1L RAB11A RAB11FIP1 RAB11FIP3 RAB11FIP5 RAB12 RAB21 RAB24 RAB29 RAB3GAP1 RAB3GAP2 RAB3IL1 RAB6A RABEP1 RABEP2 RABGAP1L RABGEF1 RABL3 RABL6 RAD50 RAE1 RAET1G RAI14 RALBP1 RALGAPB RAPGEF4 RAPH1 RASAL2 RASL10A RB1 RB1CC1 RBBP6 RBM17 RBPMS RCC1 RDH11 RDX RECQL REEP5 RELL1 REPS1 RFC1 RFTN1 RHBDD3 RHEB RHOG RIC1 RIC8A RICTOR RIGI RINT1 RIPK1 RNF149 RNF213 RNF214 RO60 ROBO1 ROCK1 RPAIN RPAP3 RPRD2 RRAGA RRM2 RTF1 RTN3 RTN4 RUBCN RUSC2 S100A13 S100A16 SACK1D SACK1G SAR1A SASS6 SBNO1 SCAMP1 SCAMP2 SCD5 SCFD1 SCFD2 SCRN1 SCYL1 SCYL2 SCYL3 SDE2 SDHA SEC13 SEC16A SEC22B SEC23A SEC23B SEC24A SEC24B SEC24C SEC31A SEC62 SEC63 SEMA4C SEPTIN11 SEPTIN7 SEPTIN9 SERPINB2 SF1 SF3B5 SH2D4A SH3D19 SH3PXD2B SHC1 SHKBP1 SHROOM3 SIK3 SIPA1L3 SLAIN2 SLC16A1 SLC1A4 SLC20A2 SLC27A4 SLC2A1 SLC30A5 SLC30A6 SLC35E1 SLC35F6 SLC38A10 SLC38A2 SLC3A2 SLC41A3 SLC4A1AP SLC7A5 SLC9A1 SLC9A6 SLK SLMAP SMAP1 SMAP2 SMARCA2 SMARCA4 SMARCC1 SMARCC2 SMARCE1 SMC2 SMC3 SMCHD1 SMCR8 SMG7 SMG8 SMG9 SMN1 SMPD4 SMTN SNAP23 SNAP29 SNAP47 SNAPIN SNCA SNRPA SNX1 SNX14 SNX2 SNX3 SNX4 SNX5 SNX6 SNX9 SOAT1 SORBS1 SOWAHC SPAG5 SPAG9 SPART SPATA2 SPECC1L SPTLC1 SPTLC2 SQSTM1 SRC SREBF2 SRGAP2 SRP54 SRP68 SRP72 SRPRA SRPRB SSH2 STAM STAMBPL1 STAT1 STAU2 STBD1 STIM1 STIM2 STK3 STOM STRN3 STX10 STX12 STX5 STXBP3 STXBP5 SUGT1 SUMO1 SUN1 SUN2 SURF4 SVIL SWAP70 SYAP1 SYMPK SYNE1 SYNE2 SYNE3 SYNJ1 SYNJ2 SYNM SYNRG SYTL2 SYTL4 TAB1 TACC1 TACC3 TAF7 TAGLN TANC1 TAOK2 TAP1 TAP2 TARBP2 TASOR2 TAX1BP1 TBC1D12 TBC1D13 TBC1D15 TBC1D2 TBC1D22A TBC1D23 TBC1D2B TBC1D8B TCAF1 TCEAL3 TCERG1 TDRP TECPR2 TECR TES TEX2 TEX264 TFCP2 TFG TFRC TGM2 THBS1 TIMM44 TIPRL TJAP1 TJP1 TK1 TLN2 TM9SF2 TMCC3 TMEM115 TMEM120B TMEM214 TMEM259 TMEM38B TMEM87B TMF1 TMOD3 TMSB4X TMTC3 TMX1 TMX2 TMX3 TNRC6A TNRC6B TOLLIP TOM1 TOR1AIP1 TOR1AIP2 TP53BP1 TP53BP2 TPP2 TRAM1 TRAPPC11 TRAPPC12 TRAPPC14 TRAPPC5 TRAPPC6B TRAPPC8 TRAPPC9 TRIM24 TRIM25 TRIM33 TRIOBP TRIP11 TRIP12 TRIP4 TRIP6 TRPM7 TRPV2 TSC1 TSG101 TTC1 TTC17 TTC28 TTF2 TUBGCP4 TUT7 TVP23C TWF2 UACA UBAP1 UBE2J1 UBE4A UBR1 UBR4 UBXN4 UBXN8 UEVLD UGGT1 UGP2 UNC13B UNC45A UPF1 UPF2 USO1 USP10 USP12 USP24 USP32 USP33 USP42 USP47 USP5 USP53 USP7 USP8 USP9Y UTP20 VAPA VAPB VASP VAT1 VCL VCPIP1 VEZT VIPAS39 VMA21 VPS11 VPS13A VPS13C VPS16 VPS35L VPS37A VPS45 VPS4B VPS51 VPS52 VPS53 VPS8 VRK2 VTI1A VTI1B WAPL WDFY1 WDR41 WDR47 WDR7 WDR75 WDR83 WFS1 WIPI2 WLS WWOX WWTR1 XAB2 XPR1 YAP1 YARS1 YIF1A YIPF5 YPEL5 YTHDC2 ZC3H15 ZC3H18 ZC3H7A ZC3HAV1 ZCCHC8 ZDHHC13 ZDHHC3 ZDHHC5 ZFYVE1 ZFYVE16 ZFYVE26 ZFYVE9 ZMYM2 ZMYM4 ZNF185 ZNF207 ZNF281 ZNF326 ZNF592 ZNF598 ZYX ZZEF1
Column: jvi.01402-25-s0001.xlsx-Host_Significant-Gene_Symbol

Genes (1565): AAAS AAK1 ABCC5 ABCD1 ABCD3 ABCE1 ABCF2 ABCF3 ABHD12 ABHD16A ABI1 ABI2 ABL1 ABLIM1 ABR ACAA1 ACAD9 ACAT1 ACBD3 ACBD5 ACIN1 ACOT8 ACP1 ACSL3 ACTL6A ACTN1 ACTR1A ACTR1B ACTR2 ACTR3 ACTR8 ADAM9 ADNP ADSL AFAP1 AFDN AFF1 AFG2B AGFG1 AGK AGO1 AGO2 AGO3 AGPS AHCTF1 AHCYL2 AHNAK AHNAK2 AIFM1 AIMP1 AK3 AKAP1 AKAP10 AKAP13 AKAP17A AKAP8 AKAP8L AKAP9 AKTIP ALDH2 ALDH3A2 ALG1 AMOT ANKHD1 ANKLE2 ANKRD28 ANO10 ANO6 ANXA1 ANXA11 AP1B1 AP1G1 AP1M1 AP2A1 AP2A2 AP2B1 AP2M1 AP3B1 AP3D1 AP3M1 AP3S1 APBB1 APBB2 APEX1 API5 APLP2 APOL2 APOOL APPL1 APPL2 AQR ARF4 ARFGAP1 ARFGAP2 ARFGAP3 ARFGEF1 ARFGEF2 ARHGAP10 ARHGAP12 ARHGAP21 ARHGAP31 ARHGEF10 ARHGEF12 ARHGEF18 ARHGEF2 ARID1A ARID1B ARID2 ARID4A ARL6IP5 ARMCX1 ARPC1A ARPC1B ARPC2 ARPC3 ARPC4-TTLL3 ARPC5 ARPC5L ASAP1 ASCC2 ASCC3 ATAD3B ATG2A ATL1 ATL3 ATP13A1 ATP2C1 ATP5MK ATP5PB ATP6V0A1 ATP6V0D1 ATP6V1A ATP6V1G1 ATP7A ATR ATRIP ATRX ATXN2 AUP1 BAG3 BAHD1 BAIAP2 BAP1 BASP1 BAZ1A BAZ1B BAZ2B BCAS2 BCAS3 BCL6 BCORL1 BET1 BICD2 BIN1 BIVM-ERCC5 BLTP1 BLTP3A BLTP3B BMP2K BOD1L1 BPTF BRD4 BRD7 BRD8 BTAF1 BUD13 C21orf91 C2CD2L C6orf47 CACYBP CALD1 CALR CALU CAMLG CANX CAP1 CAPN1 CAPN2 CARMIL1 CARS1 CAST CAV1 CAVIN1 CAVIN3 CBLL1 CBX8 CC2D1A CCAR1 CCDC102A CCDC186 CCDC22 CCDC47 CCDC50 CCDC93 CCNB1 CCNH CCNK CCNT1 CCSAP CD44 CDC16 CDC23 CDC27 CDC40 CDC42BPA CDC42BPB CDC5L CDC73 CDK13 CDK7 CDKAL1 CDKN2AIP CDS2 CDV3 CDYL CEBPZ CEMIP2 CENPF CEP170 CEP350 CEP44 CERS2 CHAMP1 CHCHD3 CHD1 CHD1L CHD2 CHD4 CHD6 CHD8 CHMP4B CHTOP CISD1 CISD2 CKAP2 CKAP4 CKAP5 CLCC1 CLGN CLIC4 CLINT1 CLIP1 CLN3 CLPTM1 CMAS CMTR1 CNBP CNKSR3 CNN1 CNN2 CNOT1 CNOT12 CNOT2 CNOT8 CNP COG1 COG4 COIL COLGALT1 COPA COPB2 COPZ1 COPZ2 CORO1B COXFA4 CPEB4 CPSF1 CPSF2 CPSF3 CPSF7 CPT1A CPT1C CREB1 CRIP2 CRNKL1 CRYBG1 CRYBG3 CSDE1 CSK CSNK1D CSNK2A1 CSNK2B CSPG4 CSRP1 CSTF2 CSTF2T CSTF3 CTBP2 CTCF CTDNEP1 CTNNA1 CTNNB1 CTNND1 CTR9 CTTNBP2NL CUL1 CUL3 CUL4B CUX1 CYB561D2 CYB5A CYBA DAAM1 DAB2 DAPK1 DAZAP1 DBN1 DBNL DBT DCAF1 DCP1A DCP1B DCP2 DCTN4 DDOST DDRGK1 DDX10 DDX17 DDX18 DDX20 DDX23 DDX24 DDX31 DDX42 DDX52 DECR1 DEK DENND5B DENR DGAT1 DHCR7 DHRS7 DHRS7B DHX29 DHX30 DHX35 DHX36 DHX37 DHX38 DIAPH2 DIAPH3 DIDO1 DIP2B DIS3 DKC1 DLAT DMAP1 DNAJA2 DNAJB14 DNAJC1 DNAJC10 DNAJC13 DNAJC16 DNAJC9 DNM2 DNM3 DNMT1 DOCK1 DOCK10 DOCK11 DOCK5 DOCK6 DOCK7 DOCK9 DOK1 DOP1A DPF2 DPY19L1 DPYSL3 DSG2 DST DSTN DTNB DYNC1H1 DYNC1I2 DYNC1LI1 DYNC1LI2 DYNLL2 DYNLRB1 EBNA1BP2 ECE1 ECI2 ECPAS EDC3 EDC4 EDF1 EFHD2 EGFR EHBP1 EHD1 EHD2 EHD4 EHHADH EHMT1 EHMT2 EIF2A EIF2AK2 EIF2AK3 EIF2B4 EIF2B5 EIF2S2 EIF3I EIF3J EIF3L EIF4E EIF4ENIF1 EIF4G2 EIF5 ELL ELOVL1 ELP1 ELP4 ELP6 EMC1 EMC3 EMC4 EMC7 EMC8 ENAH EP300 EP400 EPB41 EPB41L2 EPC2 EPG5 EPHA2 EPN2 EPS15 EPS15L1 ERBIN ERCC2 ERCC3 ERLEC1 ERLIN1 ERLIN2 ERO1A ESYT1 ESYT2 ETF1 ETS1 EXOC1 EXOC2 EXOC3 EXOC4 EXOC5 EXOC7 EXOSC10 FAF2 FAM114A1 FAM120A FAM91A1 FARSA FBLIM1 FBLN2 FECH FERMT2 FERRY3 FGL2 FHL1 FILIP1L FIP1L1 FKBP15 FKBP4 FKBP8 FLG2 FLI1 FLII FLOT1 FLOT2 FNBP1L FNBP4 FNDC3A FNDC3B FOSL2 FRA10AC1 FRYL FUBP3 FXR1 FXR2 FYTTD1 FZR1 G3BP1 GABPA GAK GALK1 GALNT1 GAR1 GATAD2A GATAD2B GBF1 GCC2 GCOM1 GDI2 GEMIN4 GEMIN8 GFPT1 GGA1 GGA2 GGA3 GGCX GIGYF2 GIT2 GLG1 GLS GLYR1 GMEB1 GMEB2 GMPPB GNAI2 GNL2 GOLGA2 GOLGA3 GOLGA4 GOLGA5 GOLGB1 GOPC GORAB GORASP2 GOSR2 GPAA1 GPAT3 GPATCH1 GPATCH4 GPATCH8 GPHRB GPKOW GRAMD1B GRB2 GRIPAP1 GRK2 GRWD1 GSK3B GSPT1 GSPT2 GSR GSTK1 GTF2A1 GTF2B GTF2F2 GTF2H2 GTF2H3 GTF2I GTF3C1 GTF3C2 GTF3C3 GTF3C4 GTF3C5 GTPBP4 GULP1 HACD3 HADHA HADHB HBE1 HBS1L HCCS HDGF HDGFL2 HEATR1 HEATR5B HEBP1 HELLS HEXIM1 HGS HINT1 HIP1 HIP1R HK1 HK2 HLA-A HLA-C HM13 HMGCR HMMR HNRNPA3 HNRNPK HNRNPL HNRNPLL HNRNPUL2 HP1BP3 HPS5 HSD17B12 HSD17B4 HSP90B1 HSPE1-MOB4 HTATSF1 ICAM1 IDH1 IFI16 IFIT1 IFIT3 IFIT5 IGF2R IK IKBIP IKBKG ILK IMMT INF2 INO80 INTS1 INTS10 INTS12 INTS13 INTS2 INTS4 INTS5 INTS7 INTS8 INTS9 IPO7 IQGAP1 IRF3 ISG15 IST1 ITCH ITGB1 ITM2C ITSN1 ITSN2 IWS1 JUN JUNB JUND KANK1 KANK2 KAT6B KATNAL1 KCNB1 KDM2A KDM3B KDM5A KIAA1191 KIF13B KIF16B KIF22 KIF23 KIF4A KMT2A KMT2C KMT2D KNOP1 KPNA2 KPNA3 KPNA6 KRI1 KRR1 KTN1 LARP6 LARP7 LAS1L LASP1 LCLAT1 LCP1 LDHB LEMD3 LENG8 LEO1 LIMS3 LIN54 LLGL1 LLPH LMAN1 LMF2 LMNA LMNB2 LMO7 LNPK LONP1 LPIN1 LPIN2 LPP LRBA LRCH1 LRCH3 LRCH4 LRP1 LRPAP1 LRRC59 LRRC8A LRRFIP1 LRRFIP2 LRSAM1 LRWD1 LSG1 LSM14B LTN1 LUZP1 LYAR LYPLA2 MACF1 MACROH2A1 MAEA MAGED2 MAGI1 MAGOHB MAGT1 MAP1A MAP2K7 MAP4 MAP4K5 MAPK1 MAPRE1 MAPRE2 MARF1 MAU2 MAVS MBD2 MBNL1 MBOAT7 MCAM MCM3AP MCU MCUB MDC1 MDN1 MECP2 MED1 MED12 MED13 MED14 MED23 MED8 MGA MGST1 MGST3 MIA2 MIA3 MICALL2 MIER1 MIOS MLEC MLH1 MLKL MLLT1 MMGT1 MNAT1 MOGS MON2 MORC2 MOSPD2 MOXD1 MPRIP MRC2 MRE11 MRGPRF MROH1 MRPS16 MRPS31 MRPS5 MSANTD2 MSH6 MT-CO2 MT-CO3 MT-ND6 MTA1 MTA2 MTCH2 MTDH MTFR1L MTHFD1L MTMR6 MTOR MTPAP MUC5B MYCBP2 MYEF2 MYH10 MYH9 MYLK MYO18A MYO1B MYO1C MYO1D MYO1E MYO5A MYO6 MYO9B N4BP1 N4BP2 NAB1 NACC2 NARS1 NBEAL1 NBEAL2 NCAPD3 NCAPH2 NCBP1 NCBP2 NCKAP1 NCLN NCOA5 NCOA7 NCOR1 NDC1 NDUFA10 NDUFA9 NDUFB4 NDUFS1 NDUFS2 NECAP2 NEK1 NEK9 NELFE NEMP1 NES NEU1 NEXN NF1 NF2 NFAT5 NFATC3 NFIL3 NFIX NFXL1 NIBAN1 NIBAN2 NIPA1 NIPBL NKRF NKTR NMD3 NME3 NMT1 NMT2 NNMT NNT NOC2L NOC3L NOL11 NOL6 NOL9 NOM1 NONO NOP14 NOP56 NOS1AP NOSIP NPAT NPM1 NR2C2 NRBF2 NSA2 NSD3 NSF NSMCE2 NSUN5 NUDT16L1 NUDT5 NUMB NUMBL NUP107 NUP133 NUP153 NUP155 NUP160 NUP188 NUP205 NUP35 NUP42 NUP50 NUP54 NUP58 NUP62 NUP85 NUP88 NUP93 NUP98 NXF1 OASL OBI1 OCRL ODR4 OGT OPTN ORC1 ORC3 ORC4 OS9 OSBPL3 OSBPL8 OTUD4 OXR1 P3H1 P3H2 P4HA1 P4HA2 P4HB PACS1 PAF1 PAK2 PAK4 PALLD PALM2AKAP2 PAM16 PARD3 PARP16 PARP4 PARVA PATL1 PBK PBRM1 PCBP4 PCF11 PCID2 PCMT1 PCYT1A PDCD11 PDGFRA PDIA3 PDLIM1 PDLIM4 PDLIM5 PDLIM7 PDS5A PDS5B PDXDC1 PDZD8 PEAK1 PELO PELP1 PES1 PEX14 PEX3 PEX5 PFKL PGAM5 PGRMC1 PGRMC2 PHAF1 PHF21A PHF5A PHF6 PHRF1 PHTF1 PHTF2 PI4KA PI4KB PICALM PIGG PIGS PIGU PIK3C2A PIK3C3 PIK3CA PIK3R4 PIKFYVE PIP4K2A PIP4K2C PKN1 PKP4 PLAA PLD3 PLIN3 PLOD1 PLRG1 PML PMS1 PNN PNPLA6 PNPLA8 POGZ POLR1A POLR1B POLR2A POLR2B POLR2C POLR2J2 POLR3F POM121 POMGNT1 POP1 POP4 POR PPA1 PPFIBP1 PPIF PPIL4 PPL PPP1R10 PPP1R12A PPP1R18 PPP3CA PPP6R1 PPP6R3 PRAG1 PRDM2 PREB PRKAA1 PRKAR2A PRP4K PRPF3 PRPF4 PRPF40A PRPF6 PRRC2A PSMC1 PSMC4 PSMC6 PSMD13 PSMD6 PSTPIP2 PTDSS1 PTK2 PTPN1 PTPN12 PTPN2 PTRH2 PUM1 PURA PWP2 PXDN PXN PYCR1 PYGB PYGL QSER1 R3HCC1L RAB10 RAB11B RAB11FIP5 RAB13 RAB14 RAB18 RAB1A RAB21 RAB23 RAB2B RAB34 RAB35 RAB3B RAB3GAP1 RAB3GAP2 RAB3IL1 RAB5C RABEP1 RABGEF1 RAC1 RAD21 RAD50 RAE1 RAI1 RAI14 RALA RALB RALGAPA1 RALGAPB RANBP6 RANBP9 RAPH1 RASSF8 RB1 RB1CC1 RBBP6 RBM12 RBM15 RBM17 RBM19 RBM27 RBM4 RBM45 RBM5 RBMS3 RBPJ RC3H1 RCC1 RCN1 RCN2 RCOR1 RDX RECQL REEP4 REPS1 RER1 RERE RETSAT RFC1 RFC3 RFLNB RFTN1 RFX1 RGPD8 RHEB RHOG RHOT1 RIF1 RINT1 RIOX1 RMDN3 RMI1 RMP64 RNF114 RNF121 RNF149 RNF2 RNF20 RNF213 RNF214 RNF40 RNH1 RNPEP RO60 ROBO1 ROCK2 RPAP3 RPL19 RPL32 RPL9 RPN2 RPRD1B RPRD2 RPS19BP1 RPS20 RPS24 RPS6KA1 RRAS RRAS2 RRBP1 RREB1 RRP12 RSF1 RSPH10B2 RTN3 RTN4 S100A16 S100A6 S1PR1 SAFB SAFB2 SAP18 SARNP SARS1 SART3 SASS6 SCAMP1 SCAMP2 SCAMP3 SCAMP4 SCD5 SCFD1 SCFD2 SCML2 SCN10A SCYL1 SCYL2 SCYL3 SEC16A SEC22B SEC23A SEC23B SEC23IP SEC24A SEC24B SEC24C SEC24D SEC31A SEC61A1 SEC61B SEC63 SEH1L SENP1 SENP3 SENP7 SEPTIN10 SEPTIN11 SEPTIN5 SEPTIN7 SEPTIN9 SERPINB5 SERPINB6 SERPINE2 SETD2 SF1 SF3B5 SF3B6 SFPQ SFXN1 SFXN3 SGO2 SGPL1 SH3GL1 SH3PXD2B SHTN1 SIN3A SKIC3 SKOR1 SLC12A4 SLC16A1 SLC16A3 SLC25A1 SLC25A12 SLC25A13 SLC27A4 SLC2A1 SLC30A5 SLC30A6 SLC30A7 SLC33A1 SLC35A2 SLC35D1 SLC35E1 SLC38A1 SLC38A2 SLC39A7 SLC3A2 SLC9A1 SLK SLMAP SLTM SLU7 SMAP1 SMARCA2 SMARCA4 SMARCA5 SMARCAL1 SMARCB1 SMARCC1 SMARCC2 SMARCD1 SMARCD2 SMARCD3 SMARCE1 SMC2 SMC3 SMC5 SMC6 SMG1 SMG7 SMG8 SMG9 SMN1 SMPD4 SMTN SNAP29 SNCA SNRNP40 SNRPA SNTB2 SNU13 SNW1 SNX1 SNX18 SNX2 SNX27 SNX3 SNX6 SNX8 SNX9 SOAT1 SORBS1 SORBS3 SPAG9 SPART SPCS1 SPCS2 SPCS3 SPECC1 SPECC1L SPEN SQOR SQSTM1 SRBD1 SRFBP1 SRP54 SRP68 SRP72 SRPK2 SRPRA SRPRB SRRT SRSF10 SRSF9 SSR3 SSRP1 STAM STAMBPL1 STAT3 STBD1 STEEP1 STIM1 STIM2 STK3 STOM STOML2 STRBP STRIP1 STRN STRN3 STRN4 STT3A STT3B STX10 STX12 STX3 STX4 STX5 STX6 STX7 STX8 STXBP1 SUGT1 SUN1 SUPT16H SUPT20H SUPT6H SVIL SWAP70 SYAP1 SYMPK SYNE2 SYNE3 SYNJ1 SYNJ2 SYNM SYNRG SYTL4 TACC1 TACC2 TADA1 TADA3 TAF1 TAF10 TAF4 TAF5L TAF6 TAF6L TAF9 TAGLN TANC1 TANC2 TAP1 TAPT1 TARS1 TASOR TASOR2 TBC1D15 TBCD TBK1 TBL1XR1 TBL2 TCERG1 TCF20 TCIRG1 TDP2 TDRD3 TDRD7 TDRP TECR TEX10 TEX13C TEX264 TFCP2 TFG TFIP11 TFRC TGFBR1 TGM2 THOC1 THOC6 TJAP1 TLK1 TLK2 TLN2 TM9SF2 TM9SF3 TMCC2 TMEM120B TMEM126A TMEM131 TMEM161A TMEM165 TMEM201 TMEM205 TMEM209 TMEM214 TMEM41B TMEM87A TMEM87B TMF1 TMOD3 TMTC3 TMX1 TMX3 TNRC6A TNRC6B TOE1 TOM1 TOMM40 TOMM70 TOP2A TOP3B TOPBP1 TOR1AIP1 TOR1AIP2 TOR4A TOX4 TP53BP1 TP53BP2 TP53I11 TPRN TPST1 TPX2 TRAF5 TRAF6 TRAM1 TRAPPC10 TRAPPC11 TRAPPC12 TRAPPC14 TRAPPC8 TRAPPC9 TRIM24 TRIM25 TRIM26 TRIM33 TRIM4 TRIOBP TRIP11 TRIP12 TRIP4 TRIP6 TRMT1L TRPS1 TRPV2 TRPV4 TRRAP TSC1 TSC2 TSG101 TSLIG3A TSLIG3B TSN TSPAN13 TTC1 TTC17 TTC9C TTF2 TUT7 TWF2 TXLNA TXNDC5 UACA UBAP2 UBE2O UBE3A UBIAD1 UBP1 UBR4 UBR5 UBTF UBXN4 UFL1 UFSP2 ULBP2 UNC13B UNC45A UNK UPF1 UPF2 UQCRC1 UQCRC2 UQCRFS1 USE1 USO1 USP10 USP15 USP24 USP32 USP33 USP48 USP5 USP7 USP8 USP9X UTP14A UTP20 UTRN VAPA VAPB VAT1 VCL VDAC1 VEZF1 VEZT VIPAS39 VIRMA VMP1 VPS13A VPS13D VPS16 VPS18 VPS29 VPS33B VPS35 VPS41 VPS45 VPS52 VPS53 VPS8 VRK2 VWA8 WAC WAPL WASHC2A WASHC5 WDR1 WDR11 WDR18 WDR26 WDR33 WDR36 WDR75 WDR82 WDR83 WFS1 WIPI2 WIZ XAB2 XRN1 YAP1 YKT6 YLPM1 YTHDC2 YTHDF3 YY1 ZBTB10 ZBTB11 ZBTB2 ZBTB21 ZBTB7A ZC3H11A ZC3H14 ZC3H15 ZC3H18 ZC3H7A ZC3HAV1 ZC3HC1 ZCCHC3 ZDHHC5 ZEB2 ZFC3H1 ZFYVE1 ZHX2 ZMPSTE24 ZMYM2 ZMYM3 ZMYM4 ZMYND8 ZNF148 ZNF185 ZNF207 ZNF280C ZNF280D ZNF281 ZNF326 ZNF384 ZNF451 ZNF512B ZNF516 ZNF521 ZNF598 ZNF609 ZNF638 ZNF827 ZRANB2 ZYX
Column: jvi.01402-25-s0003.xlsx-Host_Significant-Gene_Symbol

Genes (1055): A2M AAAS AARS1 ABCC4 ABCD1 ABHD12 ACAA1 ACAA2 ACAD9 ACADVL ACAT1 ACBD3 ACBD5 ACIN1 ACO1 ACO2 ACOT7 ACOT9 ACOX1 ACP1 ACSF2 ACSL1 ACSL3 ACSS2 ACTN1 ACTR1A ACTR1B ACTR2 ACTR3 ACTR8 ADH5 AFF1 AGFG1 AGK AGPS AHCYL2 AIFM1 AIMP1 AIMP2 AK3 AKAP8L AKR1A1 AKR1B1 AKR7A2 ALDH2 ALDH3A2 ALDH9A1 AMOTL1 ANKLE2 ANO6 ANXA1 ANXA11 ANXA6 AP1B1 AP1G1 AP1M1 AP2A2 AP3B1 AP3D1 AP3M1 AP3S1 APBB1IP APEX1 API5 APMAP APOL2 APPL1 APRT AQR ARF4 ARF6 ARFGAP1 ARFGAP2 ARFGEF1 ARFGEF2 ARG1 ARHGAP1 ARHGAP17 ARHGAP25 ARHGAP31 ARHGDIA ARHGDIB ARHGEF2 ARL8B ARPC1B ARPC2 ARPC3 ARPC4-TTLL3 ARPC5 ARPC5L ASCC2 ASPH ATAD3B ATG3 ATIC ATL3 ATP1B3 ATP2A3 ATP2C1 ATP5MK ATP5PB ATP5PD ATP6V0A1 ATP6V0D1 ATP6V1A ATP6V1B2 ATP6V1E1 ATP7A ATR ATRIP ATXN2 AUP1 BAIAP2 BAZ1B BCAP31 BCAS2 BCAS3 BCL2L2-PABPN1 BET1 BICRAL BIN1 BLTP3A BLVRB BMP2K BOD1L1 BOLA2B BTAF1 BTK C3 CACYBP CALR CALU CAMK1D CANX CAP1 CAPN1 CARS1 CAVIN3 CC2D1A CCDC183 CCDC6 CCNK CCNT1 CDC73 CDK12 CDK13 CDK7 CDS2 CEBPZ CEP44 CHAMP1 CHCHD3 CHD4 CISD1 CISD2 CKAP4 CKB CLC CLEC2D CLGN CLIC1 CLIC4 CLPTM1 CMAS CMTR1 CNBP CNDP2 CNP COG1 COG3 COIL COLGALT1 COPA COPB2 COPE COPS4 COPZ1 CORO1A CORO1B COTL1 COX15 COX6B1 COXFA4 CPD CPEB4 CPNE3 CPSF1 CPSF2 CPT1A CPT2 CRTAP CS CSK CSNK1D CSNK2A1 CSRP1 CSTB CSTF3 CTBP2 CTDNEP1 CTNND1 CTSB CTSC CUL1 CUL3 CUL4B CXCL5 CYB5B CYB5R3 CYRIB DAZAP1 DBN1 DBT DCAF1 DCP1A DDOST DDRGK1 DDX17 DDX18 DDX20 DDX24 DECR1 DEGS1 DENND5B DENR DGAT1 DHCR7 DHRS7 DHX30 DIAPH1 DIAPH2 DIAPH3 DICER1 DIP2B DIS3 DKC1 DLAT DNAJA2 DNAJA3 DNAJB1 DNAJC13 DNAJC16 DNAJC3 DNM2 DNMT1 DOCK11 DPY19L1 DPYSL2 DSG1 DSG2 DST DSTN DUSP3 DYNC1H1 DYNC1I2 DYNC1LI1 DYNC1LI2 EBNA1BP2 ECHS1 ECI2 EDC4 EEFSEC EHD1 EHD3 EHD4 EHHADH EHMT2 EIF2AK2 EIF2AK4 EIF2B4 EIF2B5 EIF2S2 EIF3I EIF3J EIF3L EIF3M EIF4E EIF4G2 EIF4G3 EIF4H EIF5 ELOB ELP1 ELP4 EMC7 EMC8 EML2 EML4 ENOSF1 EP300 EP400 EPB41 EPN2 EPS15 EPX ERCC2 ERCC3 ERLIN1 ERLIN2 ERO1A ERP44 ESYT1 ESYT2 ETFA ETFB ETFDH EXOC3 EXOC4 EXOSC1 F2 FABP5 FAF2 FAM120A FAM91A1 FAR2 FARSB FBLIM1 FDPS FDXR FECH FERMT3 FGB FGG FH FHL1 FIP1L1 FKBP4 FKBP5 FKBP8 FLG2 FLOT2 FMR1 FSCN1 FUBP3 FXR2 FYTTD1 FZR1 G3BP1 G6PD GAK GALE GALK1 GALNT1 GAR1 GARS1 GBF1 GDI2 GFPT1 GGA2 GGA3 GIT2 GLB1 GLG1 GLS GLYR1 GMEB2 GMPR GNAI2 GNB2 GNL2 GOLGA7 GON4L GORAB GP1BB GPAA1 GPAT3 GPD2 GPI GPS1 GPX1 GRAMD1B GRB2 GRHPR GRIPAP1 GRPEL1 GSK3B GSPT1 GSTK1 GSTM2 GSTM3 GTF2B GTF2F2 GTF3C1 GTF3C4 GTF3C5 HACD3 HACL2 HADHA HADHB HBE1 HCCS HDGF HDGFL2 HEATR1 HEATR5B HEBP1 HERC5 HGD HGS HINT1 HINT2 HIP1R HK1 HK2 HLA-C HM13 HMGCL HMMR HNRNPA3 HNRNPK HNRNPL HNRNPUL2 HP1BP3 HSD17B12 HSD17B4 HSPB1 HSPE1-MOB4 HTATSF1 HYOU1 IARS2 IDE IDH1 IDH2 IFIT1 IFIT3 IFITM2 IFT74 IKBKG IMMT INPPL1 INTS10 INTS4 INTS5 INTS6 INTS7 INTS8 IPO7 IQGAP1 IRF3 ISG15 IST1 ITGB3 ITM2C ITPR1 JUN JUNB KANK1 KAT6B KDM2A KIF13B KIF22 KNOP1 KPNA2 KTN1 LAMTOR1 LANCL2 LAP3 LASP1 LCOR LCP1 LCP2 LEO1 LETM1 LGALS1 LGALSL LIG4 LIMS3 LIN54 LMAN1 LMCD1 LRBA LRCH4 LRP1 LRPAP1 LRPPRC LRRC47 LRRC59 LRRC8A LRSAM1 LRWD1 LSM2 LSM6 LSS LTN1 LYPLA2 LYPLAL1 MACF1 MACROH2A1 MAGED2 MAGI1 MAGOHB MAGT1 MAN1A2 MAP1S MAP2K7 MAPK1 MAPRE1 MAU2 MAVS MBNL1 MBOAT7 MCM2 MCM3AP MCTS1 MCU MDC1 MDH2 ME2 MED1 MED12 MED13 MED14 MED26 MED6 MGST1 MGST3 MIER1 MIF MMUT MOGS MON2 MORC2 MPI MPP1 MPRIP MROH1 MRPS31 MRPS5 MSH2 MSH3 MSH6 MSI1 MT-CO2 MT-ND6 MT1G MTAP MTCH1 MTCH2 MTFR1L MTHFD1L MTHFD2 MTMR6 MTOR MTPAP MUC7 MVD MX1 MYL4 MYLK MYO1F MYO3B N4BP1 NAGK NANS NAPA NARS1 NARS2 NBEAL1 NBEAL2 NCBP1 NCBP2 NCEH1 NCKAP1 NCKAP5L NCLN NDC1 NDUFA10 NDUFA5 NDUFA9 NDUFB4 NDUFS1 NDUFS2 NDUFS8 NDUFV2 NECAP2 NEXN NFAT5 NIBAN1 NIPBL NME3 NMT1 NMT2 NNMT NNT NOC2L NOC3L NOL9 NOMO1 NOP14 NOP56 NOP9 NOSIP NPEPPS NPLOC4 NPM1 NPM3 NR2C2 NSD3 NUDT16L1 NUDT5 NUMBL NUP133 NUP160 NUP188 NUP205 NUP210 NUP35 NUP50 NUP54 NUP58 NUP62 NUP85 NUP88 NUP93 NUP98 OASL OCRL OGDH OGT OLA1 OPA1 ORC4 OSBPL8 OSTF1 OTUB1 OTUD4 OXA1L OXSR1 P4HA1 P4HB PACS1 PAF1 PAFAH1B1 PAFAH1B2 PAK2 PAM16 PAPSS1 PARD3 PARVA PARVB PATL1 PCBD1 PCF11 PCID2 PCK2 PCMT1 PCNT PCOLCE PCYT1A PDCD11 PDCD4 PDHA1 PDIA3 PDIA5 PDLIM1 PDLIM5 PDLIM7 PDS5B PDXDC1 PDZD8 PEBP1 PELP1 PEX14 PFKL PFKM PFKP PGM1 PGRMC2 PHF3 PHF6 PHTF2 PIK3CA PIK3R4 PIN1 PIP PIP4K2A PITRM1 PKD2 PKN2 PLAA PLD1 PLD3 PLIN2 PLOD1 PLOD3 PMPCB PMVK POGZ POLR1A POLR2B POLR2C POLR2J2 POR POSTN PPA1 PPA2 PPIF PPIL4 PPM1A PPP1R12A PPP1R18 PPP2CA PPP2R5A PPP3CA PPP6R3 PRDX5 PREB PRG2 PRG3 PRKAR2A PRKCB PRKCD PRRC1 PSMA2 PSMA5 PSMC1 PSMC4 PSMD11 PSMD13 PSMD5 PSMD6 PSTPIP2 PTGES3 PTGR1 PTPN1 PTPN12 PTPN6 PTRH2 PUM1 PWP2 PXT1 PYCR1 PYCR3 PYGB PYGL QKI QSOX1 RAB11B RAB13 RAB14 RAB18 RAB1A RAB21 RAB24 RAB2B RAB32 RAB35 RAB3GAP2 RAB5C RAB7A RAB8A RABGEF1 RAC1 RAC2 RAD50 RAE1 RALA RALB RALGAPB RANBP9 RAP1A RAP1B RAP1GDS1 RAP2B RB1CC1 RBM4 RBM5 RBMS3 RCC1 RCN1 RDH11 RDX RECQL REEP4 RELA RER1 RETSAT RHOC RHOG RHOT1 RIF1 RINT1 RNF20 RNF213 RNF40 RNH1 RNMT RNPEP RO60 RPAP3 RPL19 RPL22L1 RPL32 RPL39 RPL9 RPN2 RPS19BP1 RPS24 RPS6KA1 RPS6KA3 RPTOR RRAS2 RSPH10B2 RTN3 S100A6 S100A9 SACM1L SAMD9 SAP18 SARS1 SART3 SBDS SBF1 SCAMP2 SCAMP3 SCCPDH SCN10A SCP2 SCRIB SCYL1 SDHA SEC16A SEC22B SEC23B SEC24B SEC24C SEC24D SEC31A SEC61B SEH1L SENP3 SEPTIN7 SERPINB6 SERPINE2 SF1 SF3B6 SFPQ SFXN1 SGPL1 SH3GL1 SH3PXD2B SIN3A SLC25A1 SLC30A7 SLC38A1 SLC39A7 SLTM SMARCA4 SMARCA5 SMARCB1 SMARCC1 SMARCC2 SMARCD1 SMARCD2 SMC3 SMG7 SMG8 SMPD4 SMR3B SNRNP40 SNRPA SNU13 SNW1 SNX18 SNX2 SNX27 SNX3 SNX6 SNX8 SPCS2 SPCS3 SPDL1 SPECC1L SPEN SQOR SRP54 SRP68 SRP72 SRPK2 SRPRA SRSF9 SS18 SSBP1 SSRP1 STAM STAMBPL1 STAT1 STAT3 STAT5A STK24 STK3 STOM STRIP1 STT3B STX4 STX5 STX6 STX7 STXBP2 STXBP5 SUCLA2 SUCLG1 SUCLG2 SUGT1 SULT1A4 SUN1 SUPT5H SUPT6H SUPT7L SYNJ1 SYNM SYTL2 SYTL4 TACC2 TACO1 TAF10 TAF11L13 TAF9 TALDO1 TANC2 TANK TAOK1 TAPT1 TARS1 TBC1D23 TBCD TBL1XR1 TBL2 TBXAS1 TCAF1 TECR TEX10 TFCP2 TFCP2L1 TFG TFIP11 THBS4 TIMM44 TIMP3 TJAP1 TKT TM9SF2 TM9SF3 TMEM205 TMEM209 TMT1A TMTC3 TMX3 TNPO3 TOMM70 TOP2B TOP3B TOR4A TOX4 TPI1 TRA2A TRAF3IP2 TRAF6 TRAPPC10 TRAPPC11 TRIM25 TRIM33 TRIP11 TRIP4 TRIP6 TRMT1L TRPV2 TSC2 TSFM TSG101 TSLIG3A TSLIG3B TSPAN13 TSPO TST TTC1 TTF2 TTK TUBGCP2 TUT7 TWF2 TXNDC5 UBE2L6 UBE3A UBP1 UBR5 UCHL1 UFSP2 UGDH UMPS UNC13D UNC45A UPF1 UPF2 UQCRC1 UQCRC2 UROD USO1 USP14 USP15 USP24 USP34 USP47 USP5 USP8 USP9X VAPB VAT1 VCAN VCL VDAC1 VIPAS39 VIRMA VPS11 VPS13A VPS18 VPS26A VPS29 VPS35 VPS41 VPS53 VPS54 VPS8 VRK1 VRK2 VWA5A VWA8 WASF2 WASHC2A WASL WDR1 WDR20 WDR24 WDR5 WDR75 WDR82 WIPI2 WNK3 XPO4 YARS1 YES1 YTHDF3 YY1 ZBTB21 ZCCHC17 ZDHHC5 ZEB1 ZEB2 ZFC3H1 ZMYM3 ZNF148 ZNF207 ZNF384 ZNF598 ZNF827
Column: jvi.01402-25-s0005.xlsx-Host_Processed-Gene_Symbol

Paper: PMC12645970
